Paper: PMC8835887
Gene lists read by software from the paper's tables and supplementary files (Rummagene). Names were converted to human gene symbols, whatever the organism studied; row order is not kept.

Column: ijms-23-01337.nxml--Target_Gene
Caption: by the CRISPR-Cas9 method. The review of target genes and SNPs is organized in **Table 1**  Human cell models using CRISPR-Cas9 in autoimmune diseasesMYC, FOXO1IL20RA, IL22RA2, IFNGR1, OLIG3, TNFAIP3-SGK2PTPN2TNFAIP3CXorf21IL7RDDX39BIL-2RATNFRSF1ALCKERAP1α- or γ-gliadin
Genes (9): DDX39B, ERAP1, IL7R, LCK, PTPN2, SGK2, TASL, TNFAIP3, TNFRSF1A
